Paper: PMC9293594
Gene lists read by software from the paper's tables and supplementary files (Rummagene). Names were converted to human gene symbols, whatever the organism studied; row order is not kept.

Column: mmc2.xlsx-Sheet1-Unnamed_1
Caption: Multimedia component 2
Genes (619): A2M, ABRA, ABTB3, ACAN, ACE, ACP7, ACTA1, ACTA2, ACTC1, ACTG2, ACTN2, ACTR3C, ADAM19, ADAM23, ADAMTS14, ADAMTS18, ADAMTS8, ADCY5, ADCY8, ADGB, ADGRB2, ADRB1, AGRP, AICDA, AKAP5, AKAP6, ALDH1A1, ALDH1A2, ALDH1A3, ALK, ALOX15, ALPL, AMIGO1, AMZ1, ANKRD29, ANKRD55, ANXA13, APCDD1L, APOA1, APOE, AQP1, ART3, ASB4, ASPG, ASPNAT, ATCAY, ATP1A2, ATP1A3, ATP1B2, ATP2A3, B3GALT1, B4GALNT3, BDKRB1, BEST3, BHMT2, BIK, BIRC7, BMP3, BRINP1, BRINP3, C10orf90, C11orf16, C11orf96, C1QTNF2, C2orf15, C3orf80, CA8, CABP4, CACNA1C, CACNA1G, CACNA2D3, CACNG7, CADM1, CALB2, CALCA, CALY, CASQ1, CBY3, CCDC141, CCDC3, CCKAR, CCL13, CCL21, CCNO, CD22, CD24, CD244, CD247, CD300H, CD34, CD36, CD69, CDC50B, CDH1, CDH19, CDH6, CDKN1C, CEACAM16, CEBPA, CEMIP, CFAP74, CFHR1, CHL1, CHRDL2, CHRM2, CHST11, CHST8, CIDEA, CILP, CKM, CLDN4, CLIC5, CLIC6, CLVS2, CLXN, CMKLR1, CMYA5, CNGA1, CNKSR2, CNN1, CNTN1, COL11A1, COL15A1, COL5A3, COLEC10, COMP, CPZ, CRHBP, CRISPLD2, CRLF1, CRYBB3, CSF2RB, CSMD2, CST1, CTLA4, CX3CL1, CXADR, CXCL11, CXCL14, CYP1B1, CYP27C1, CYSLTR1, DACT2, DBNDD2, DCC, DCDC2, DES, DIO2, DIO3, DIRAS2, DIRAS3, DKK2, DLGAP1, DMBT1, DOK7, DPEP1, DPEP2, DPF3, DRAXIN, DTX1, DUSP2, DUSP26, DUSP4, EBLN1, EFHD1, EGFL6, EGR1, EGR2, EGR3, ELFN1, ELMOD1, EN1, ENHO, ENPP3, ENTREP1, ENTREP2, EPCAM, EPDR1, EPHA4, EPHA5, EPHA7, EPHB3, EREG, ERG, ERICH5, ESAM, ESM1, EXTL1, FABP3, FAM110C, FAM110D, FAM124A, FAM163B, FAM180A, FAM216B, FAM222A, FAM3B, FAM81A, FBXL16, FBXO32, FCGR1A, FDCSP, FGF1, FGF14, FGF23, FGG, FHOD3, FLACC1, FMO1, FNDC1, FOLR3, FOXA1, FOXD4L4, FOXL2, FOXL2NB, FOXP2, FST, FXYD1, FYB1, GABRA2, GABRB2, GABRD, GALNT14, GALNT16, GAP43, GAS1, GAS7, GATA5, GIMAP1, GIMAP8, GJA5, GJB4, GJB7, GLDN, GOLGA8S, GPC3, GPD1, GPR183, GPR27, GPR39, GRAMD1B, GRIA3, GRIK2, GRIN2B, GUCY1A1, GUCY1B1, H2BC11, H2BC21, H4C11, H4C4, HAO1, HAPLN1, HAS3, HCN2, HCN4, HECW1, HEYL, HMCN1, HMX3, HOXC6, HOXC8, HPR, HRC, HRH2, HS3ST1, HSD11B2, HSD17B6, HSD3B2, HSPA2, HSPB3, HSPB6, HSPB7, HTR2A, HTRA3, IBSP, ID4, IGF1, IGFBP1, IGFBP2, IGFBP5, IGSF9B, IL1B, IL24, IL33, IL34, IL6, ILDR2, INMT, IRAG1, ISL1, ISM1, ITGA7, ITGA8, ITGB1BP2, ITIH3, ITLN2, ITPKA, IYD, KALRN, KAZALD1, KCND2, KCND3, KCNH2, KCNH8, KCNJ8, KCNK3, KCNS2, KCTD8, KIAA0040, KIF19, KIF25, KLF1, KLHDC7A, KLHL30, KLHL33, KLHL38, KLK13, KLRG1, KRT19, KRT34, KRT38, LAMC3, LBH, LBP, LDB3, LEP, LGR5, LIF, LINGO1, LMOD1, LMOD2, LOC105373071, LONRF2, LPL, LRRC10, LRRC2, LRRC3C, LRRC4B, LYVE1, MAB21L3, MAFA, MAN1C1, MAPK4, MASP1, MATN2, MCTP1, MDGA1, MFAP5, MKX, MLC1, MMP1, MMP8, MOB3B, MOBP, MPEG1, MRAP2, MRM1, MRO, MROH9, MT1G, MT1H, MT1HL1, MTSS1, MTTP, MUC13, MXRA5, MYBPC3, MYCN, MYH14, MYH15, MYH6, MYH7, MYL3, MYL4, MYL9, MYLK3, MYO1G, MYOM1, MYOZ1, MYOZ2, NCAM1, NDP, NELL1, NES, NFASC, NIPAL4, NKD1, NKX3-2, NLRP6, NOS1AP, NPIPB8, NPNT, NPPA, NPPB, NPTX1, NPTXR, NR5A2, NRG3, NRN1, NT5C1A, NTM, NTRK3, NTSR1, ODAM, OGN, OLFM2, OLR1, OPRD1, OR10A4, OSR2, OVCH2, OVOL3, P2RX1, P2RY6, PALM2AKAP2, PDE1B, PDE1C, PDE9A, PEX5L, PI15, PI16, PIEZO2, PITX2, PKIB, PLA1A, PLA2G2A, PLA2G5, PLEKHA7, PLEKHB1, PLN, PLPP4, PLXNA4, PNOC, PODN, POPDC2, POU3F1, POU5F1, PPP1R14A, PPP1R14C, PPP1R1B, PPP1R27, PRL, PRUNE2, PTGS2, PTPN5, PTPRZ1, RAB40AL, RAMP1, RAPGEF5, RAPSN, RARRES2, RASGRP1, RASGRP2, RASGRP3, RASL10B, RBM24, RBPMS2, RCAN1, RDH10, RDH12, REEP1, RFPL4B, RHCG, RIMS4, RNF128, RNF43, RSAD2, RSPO3, RTL9, RYR2, SAMD11, SAMD5, SCIMP, SCN5A, SDK2, SEMA5B, SFRP4, SH3GL2, SHISA9, SHISAL1, SKAP1, SLC13A5, SLC14A2, SLC16A9, SLC17A2, SLC18A3, SLC1A7, SLC22A2, SLC22A3, SLC24A2, SLC27A2, SLC2A14, SLC2A4, SLC35F3, SLC43A2, SLC47A1, SLC4A4, SLC67A1, SLC6A1, SLC6A5, SLC6A7, SLC7A10, SLC7A8, SLC9A2, SLC9A4, SLIT1, SLIT2, SLIT3, SLITRK2, SLITRK4, SLN, SMIM45, SMPX, SMYD1, SNAP25, SNRPN, SORBS1, SOST, SOWAHD, SOX11, SOX7, SP9, SPANXN3, SPATA31F1, SPATC1, SPINK6, SPMIP11, SPOCK3, SPON1, ST14, ST3GAL5, ST8SIA5, STAC2, STEAP4, STON2, STOX2, STRA6, STUM, SYN3, SYNDIG1, SYNM, SYNPO2L, SYPL2, SYT12, SYT13, SYT3, SYTL5, TACR1, TAFA3, TAFA5, TAGLN3, TAS2R1, TCAP, TCEAL6, TDRD5, TECRL, TFAP2C, TFCP2L1, TGFA, TGFB3, TIMP3, TLR7, TM4SF18, TM4SF20, TMEM108, TMEM119, TMEM130, TMEM132C, TMEM132E, TMEM163, TMEM191C, TMEM200C, TMEM35A, TMEM40, TMEM59L, TMOD1, TMT1B, TNC, TNFRSF11B, TNFRSF8, TNFSF4, TNNC1, TNNI1, TNNT2, TNR, TOMM20L, TRABD2A, TRABD2B, TRIM63, TRPM8, TSPAN2, TSPAN8, TTC16, TTC6, TTLL9, TUB, TXK, UBE2QL1, UBXN10, UGT8, UPB1, VAT1L, VSIR, VSNL1, VSTM2B, VTN, WFDC1, WNT10A, WNT3A, WNT4, WNT7B, XG, XIRP1, XKR9, XPNPEP2, YBX2, ZNF114, ZNF365, ZSCAN5B

Column: mmc3.xlsx-Sheet1-Unnamed_1
Caption: Multimedia component 3
Genes (280): ABCA12, ABCG5, ACADL, ACKR1, ACKR4, ACKR5, ACMSD, ACP5, ACR, ACSBG2, ACSL5, ADARB2, ADGRG4, ADH1B, ADRA2A, AGBL4, AGMO, AIF1L, AKR1C2, ALG1L2, ALOX5AP, ANGPT4, ANKDD1B, ANKRD31, APCS, APOBEC3D, APOBR, ARL14, ARL9, ASB9, ASPDH, BACH2, BATF, BEST2, BHLHA9, C16orf86, C1QTNF7, C6orf163, CA7, CABP7, CAGE1, CATSPERD, CATSPERH, CCDC125, CCL25, CCSER1, CD300A, CD302, CD4, CDHR2, CDIP1, CELF3, CFAP221, CFAP61, CFAP65, CFAP97D1, CHRNG, CIDEC, CLEC3B, CNGB1, CNR1, COL21A1, COL28A1, COX6B2, CPAMD8, CPO, CPSF4L, CTAGE8, CYP17A1, CYP2A7, CYP2W1, CYP3A7, CYP4X1, CYTIP, DAND5, DIO1, DNAJB7, DPT, DRICH1, DUOXA1, EDN2, EFNB3, EGLN2, EIF4EBP3, EMID1, EMX1, ERICH6, FADS6, FAM177B, FAM186A, FGF12, FGFBP1, FHIP1A, FPR2, FSIP2, FTCDNL1, FTL, GALNT9, GLYATL2, GNA15, GNAT1, GPHA2, GPR82, GPRIN2, GRB7, GRHL3, GRIK1, GRK7, GSTT2B, GYS2, GZMM, H1-6, H3C2, HCK, HCRTR1, HEPHL1, HGFAC, HKDC1, HLA-DRB1, HLA-DRB5, HMGCLL1, HOXB9, HPGD, HPSE, HRH4, HSFX1, HSPB9, HTRA4, ICOSLG, IGSF22, IGSF6, IHH, IL17REL, IL18RAP, IL2RG, IMPG1, IRGM, ITGA2B, ITGB7, KCNJ10, KCNQ4, KDF1, KIF5A, KLK2, KLRC1, KLRD1, KRTAP13-2, LAG3, LCN2, LEAP2, LENEP, LIN28B, LIPI, LRAT, LRRC74B, LRRIQ3, LTF, LY75, MADCAM1, MAFB, MAGEC3, MAP3K21, MEF2B, MFNG, MGAT4C, MRGPRX3, MSR1, MYBPC1, NGEF, NKAIN2, NKG7, NOD2, NOX5, NPY2R, NR3C2, NRG4, NSG2, NTF4, NUP210L, NXF3, ODAPH, OR2A1, OR2C1, OR2L13, OR2T8, OR2W3, OR3A1, OR6T1, OSCAR, OXCT2, P2RY4, PADI2, PCDHA1, PCDHB11, PGLYRP2, PKD2L2, PKHD1L1, PLET1, PLSCR2, PNPLA1, PPBP, PRKG2, PRRG4, PTGDR2, PYHIN1, QRFPR, RAB37, RASA4, RBMXL2, RBP5, RIPOR2, RLN2, RNF175, RPGRIP1, RS1, RSPH1, RSPH14, SAXO5, SERTM2, SFTPA2, SGK2, SIDT1, SIGLEC10, SIGLEC14, SIRPB2, SLC46A2, SLC5A4, SLC5A9, SLPI, SMIM21, SMIM22, SMOC2, SMPD3, SMPDL3B, SNAP91, SORCS1, SOWAHB, SPATA22, SPATA32, SPX, SSTR2, SULT2B1, SV2B, TAS2R4, TAS2R5, TBC1D26, TEKT3, TEKT5, TF, TLR2, TMEM236, TMEM61, TMEM74B, TMPRSS11D, TNFSF11, TNIP3, TNNT1, TOX, TRIM58, TRPM2, TSPAN19, TSSK4, TULP1, UBQLNL, UPK1A, USH2A, VIT, VPREB3, VSIG8, VSTM5, WFDC2, ZFP42, ZMYND15, ZNF208, ZNF296, ZNF385C, ZNF492, ZNF726, ZPLD1, ZSWIM2
